Gene lists read by software from the paper's tables and supplementary files (Rummagene). Names were converted to human gene symbols, whatever the organism studied; row order is not kept.

Genes (6): C2 C3 C4A C5 C6 C7
Column: pntd.0010896.s008.docx-1-Notation
Caption: The results of sensitivity analysis.Table A. The results of overdispersion test for the HFMD series. Table B. Different confounder model settings. Table C. Different autoregressive term settings. Table D. The values of different knots of splines for the exposure -response structure of air pollutants. Table E. The QAICs of different knots of splines for the exposure -response structure of air pollutants. Fig A. The overall model fit of different values of the degrees of freedom of time splines. Fig B. The overall model fit of different model settings of temperature. Fig C. The overall model fit of different model settings of Humid. Fig D. The overall model fit of different model settings of sunshine hours. Fig E. The overall model fit of different model settings of wind velocity. Fig F. The overall model fit of different model settings of precipitation. Fig G. The autocorrelation analysis on the residuals of the HFMD cases. Fig H. The overall model fit of different autoregressive term settings. Fig I. The ACF and PACF analysis on the residuals of the HFMD cases after controlling autoregressive term. Fig J. The QAICs of different dfs of splines for lag-response structure of air pollutants.(DOCX)  Click here for additional data file

Paper: PMC9681081
